Source: Rummagene, which extracts columns of genes from supplementary tables. Genes are given as human symbols even where the study used another organism, and not in the table's order.

Genes (478): A2ML1, A4GALT, AARS1, ABCA1, ACBD4, ACTB, ACTR1A, ADAMTS8, ADAP1, ADAT1, ADAT3, ADH5, AHDC1, ALG2, ANAPC15, ANKRD36, ANKRD39, ANKRD9, ANKS6, ANP32A, AP1S1, APLP2, AQR, ARFRP1, ARHGAP11B, ARHGAP39, ARHGAP42, ASB6, ASXL1, ATP1A2, ATP5MC1, ATP6V1C1, AXIN2, B3GALT1, B3GNT7, BABAM1, BAG5, BBC3, BCAR3, BCL2L2, BCL2L2-PABPN1, BCL9L, BDNF, BIN1, BLOC1S2, BMP7, BRAT1, BRMS1, BTAF1, C19orf73, C1orf216, C20orf96, CACNA2D2, CACNG7, CALU, CAMK2N2, CAMKK2, CAND1, CANX, CASP3, CCDC112, CCDC136, CCDC177, CCDC18, CCNG2, CCZ1, CD2BP2, CDH1, CDH3, CDKAL1, CDKN1C, CEBPZ, CECR2, CELSR1, CENPV, CEP112, CFAP300, CHD1, CHD3, CILK1, CKB, CKS2, CLCN2, CLP1, CLUH, CNIH2, CNNM3, CNOT10, CNOT11, COA8, COG4, COMMD9, COX19, COX8A, CRB2, CRIPTO, CTBP2, CTCF, CTCFL, CUEDC2, CWC22, CWF19L1, CXXC5, CYB5D1, DCLK1, DCTN4, DCTPP1, DDX19A, DDX19B, DDX23, DNTTIP2, DPCD, DPM1, DRAM1, E2F2, E2F4, ECE2, EIF4E, EIF4G1, ELMO1, ELMO3, EML1, EP300, EPB41L1, EPHA2, EPHB4, EPS15, ESPL1, ESPN, ETAA1, ETFA, ETFB, EVL, EXOC7, EXOSC6, FAHD2B, FAM131A, FAM174B, FAM185A, FAR2, FAT3, FBLN1, FBP1, FBXL15, FBXL18, FBXL7, FBXO9, FCSK, FES, FGFBP3, FGFR2, FGFR3, FHOD1, FIGNL2, FKBP11, FLNB, FLNC, FLT4, FOXH1, FOXI3, FOXJ1, FSCN1, FURIN, FUT8, FZD7, GADD45G, GAL, GALNT12, GARIN1B, GCLM, GDPD5, GJC3, GLDC, GNPTAB, GPATCH2L, GPC6, GPHN, GPR153, GPRASP2, GRID2, GRIP1, GRK6, GRSF1, GSTO1, GSTO2, H3-3A, HDAC1, HDDC3, HERC2, HES1, HES3, HEXIM2, HNRNPH1, HOMEZ, HPS1, HRC, HTR7, ICMT, ID3, IER2, IER5, IGDCC3, IGF2BP1, IGSF8, IL17RA, IL34, IPO5, IQCE, KCNG1, KCTD1, KCTD6, KDM4C, KHDC1, KIF26A, KLC1, KLF16, L3MBTL2, LCK, LCTL, LETM1, LFNG, LIN7B, LIN7C, LMAN2L, LRFN4, LRIG1, LRRC2, LZTS1, LZTS2, MAML1, MAN2A2, MAP2K6, MAP3K2, MARCHF5, MARK2, MARK3, MATCAP1, MBNL2, MDFI, MED19, METAP1, MGAT1, MICAL2, MNAT1, MOCS3, MRAP2, MRPL43, MRPS5, MTF2, MTHFD1, MTO1, MYB, MYOF, MYOZ3, NAA38, NAA40, NACC1, NDUFAF7, NDUFV3, NFAT5, NFKB2, NHSL3, NOL11, NRIP3, NRSN2, NTF3, NTMT1, NYAP1, OTUB1, P2RX4, PAM, PAPSS2, PARP16, PCCA, PDE7A, PDLIM1, PDPR, PHC1, PIF1, PIK3R1, PKNOX1, PLCD3, PLEKHB1, PLEKHG4, PLEKHG5, PLEKHM2, PLEKHO2, POLL, POLR2K, PPFIA3, PPP1R12C, PPP1R16A, PPP1R3C, PPP1R9A, PRADC1, PRC1, PRDM4, PRKD3, PRRC2B, PRRX2, PRXL2B, PSD, PSMB2, PSMD2, PSMD9, PTMA, PTPDC1, PTPN9, PWP1, PWWP2A, PXN, PYGM, QRSL1, RAB11FIP5, RAB17, RAB1B, RANBP17, RAP1GAP2, RAP2A, RAPGEF1, RARG, RASGRP2, RBM22, RBM23, RBM5, RBPMS2, RBX1, RCCD1, RCE1, RCOR1, RCOR2, REXO1, RHOF, RIN1, RND1, RNF149, RNF19A, RNF216, ROR2, RORB, RPL22, RPL4, RPN2, RPP30, RRP15, RTN4IP1, RTN4RL2, S100PBP, SAE1, SALL1, SAR1B, SCYL1, SEC24A, SEC61B, SECISBP2, SEL1L, SEMA4C, SEMA6B, SERPINA5, SERPINB1, SERPINE1, SERPING1, SETD3, SF3B3, SH2D3A, SIPA1L1, SIRT1, SIRT4, SLAIN1, SLC12A9, SLC29A2, SLC30A5, SLC33A2, SLC43A1, SLC43A3, SLC61A1, SLMAP, SMAD3, SMARCA4, SMC5, SMUG1, SMYD2, SMYD5, SNAPC5, SNF8, SOHLH2, SORBS1, SOX12, SOX21, SPRY1, SPRY4, SRC, SRPK2, SRRT, SRSF5, ST13, ST3GAL2, STON2, STX10, SUFU, TANGO6, TBC1D10B, TBC1D8, TERF1, TIMM10, TJAP1, TLE3, TMED5, TMEM120B, TMEM121B, TMEM143, TMEM208, TMEM88, TMX2, TNFRSF10B, TNFRSF25, TP53I11, TP73, TRAF2, TRIB3, TRIM4, TRIM41, TRIM52, TRIM71, TRIM8, TRIP6, TRMT1, TRMT61A, TRPM3, TRPM4, TSC22D4, TSHZ3, TTC1, TUBA1A, TUBA1C, UBE2L6, UBE2Z, UBR5, USHBP1, VDAC2, VGF, VPS33B, VRK1, VSIG10L, VWA8, WDR4, WIPI1, WLS, WRAP73, XRCC3, XTBD1, YAP1, YARS1, YIF1A, YWHAZ, ZBTB17, ZBTB18, ZBTB44, ZBTB46, ZC3H18, ZDHHC5, ZFP62, ZFP90, ZFYVE21, ZGPAT, ZIC2, ZIC5, ZKSCAN1, ZNF2, ZNF48, ZNF514, ZNF644, ZNF706, ZNG1F, ZNRF3, ZRANB1, ZWILCH, ZYG11B
Column: 13059_2024_3365_MOESM3_ESM.xlsx-24hrs_GSEA-Gene_Symbol

Genes (474): A4GALT, ABCC10, ACBD4, ACOT2, ACTB, ADAT1, ADAT3, ADH5, ADNP, AGAP5, AHDC1, AK4, AKAP9, AKT3, ALG2, ANKRD36, ANKRD39, ANKRD46, ANKRD9, ANKS6, ANP32A, ANXA1, AP1S1, ARHGAP42, ARID3B, ARL3, ARMC1, ASB6, ASS1, ASXL1, ATP5MC1, ATP5PD, ATP6V1F, ATXN7L3, AXIN2, B3GNT7, BBC3, BCAR3, BCL2L2, BCL2L2-PABPN1, BCL9L, BMP7, BRAT1, BRMS1, BTAF1, BTG2, C3, CALU, CAMKK2, CASP3, CCDC112, CCDC136, CCDC177, CCDC85C, CCNG2, CCT7, CD2BP2, CDH3, CDK5RAP3, CDKN1C, CEBPZ, CELSR1, CEMIP2, CENPK, CFAP300, CFDP1, CHAF1A, CHD1, CHST6, CLCN2, CLDN10, CLK3, CLUH, CNIH2, CNNM3, CNOT10, COA4, COL2A1, COMMD4, COMMD9, COMTD1, COPZ1, CORO1B, COX19, COX6C, COX8A, CRB2, CSTF2T, CTBP2, CTCF, CWC22, CXCL5, CXXC5, CYB5A, CYB5D1, CYBA, D2HGDH, DCLK1, DCTN1, DCTPP1, DDT, DDTL, DDX19B, DDX23, DKK3, DNAJC6, DNAL1, DNTTIP2, DPCD, DPM1, E2F4, ECE2, EIF4E, EIF4G1, EIF5A, ELMO3, EML1, EP300, EPHA2, EPHB4, ERG28, ESPL1, ETFA, ETFB, EXOC7, FABP6, FAHD2B, FAM131A, FAM168A, FAM174B, FAM185A, FAR2, FBP1, FBXL18, FBXO41, FES, FGFBP3, FGFR2, FGFR3, FHOD1, FIGNL2, FLNB, FLNC, FOXJ1, FSCN1, FURIN, FZD7, GAL, GALNT12, GARIN1B, GCLM, GDPD5, GJC3, GPATCH2L, GPC6, GPHN, GPR153, GPR27, GPS2, GRIP1, GRK6, GSTZ1, H3-3A, HCN4, HDAC1, HDDC3, HERC2, HES1, HES3, HEXIM2, HNRNPH1, HOMEZ, HPS1, HRC, HROB, ICMT, ID2, ID3, IER2, IER5, IFIT5, IFT43, IGDCC3, IGF2BP1, IGSF8, IL17RA, IMP3, INO80B, INPPL1, IPO5, IQCE, ITSN2, JAK1, KARS1, KCTD1, KCTD2, KDELR1, KDM4C, KHDC1, KIF20B, KIF26A, KIF2C, KLF12, KLF16, L3MBTL2, LCK, LFNG, LHX5, LIN7B, LIPG, LMAN2L, LMO1, LRFN4, LRP8, LRRC20, LZTS2, MAGOH, MAML1, MAN2A2, MAN2C1, MAP6, MAPK8IP1, MARCHF5, MARK2, MATCAP1, MBP, MEPCE, METAP1, MGAT1, MICAL2, MOCS3, MRAP2, MRPL19, MRPL43, MRPL48, MRPS5, MTFR1, MTHFD1, MTO1, MYCBP2, MYLK, MYOF, MYOZ1, MYOZ3, NAA38, NAA40, NAB2, NACC1, NAT9, NCOA1, NDUFAF7, NEIL1, NEURL4, NFAT5, NHERF1, NHSL3, NLN, NOL11, NRIP3, NRP2, NRSN2, NTF3, NTMT1, NYAP1, P2RX4, PAAF1, PAM, PANK1, PANK4, PAPLN, PAPSS2, PARP16, PCCA, PDE7A, PDLIM1, PEG10, PEX10, PEX16, PHC2, PHKG2, PIK3R1, PILRA, PKDCC, PLCD3, PLEKHB1, PLEKHG4, POLE4, POLR2J2, POLR2K, POMT2, PPFIA3, PPP1R12C, PPP1R16A, PPP1R35, PPP1R3C, PPP1R9A, PRADC1, PRC1, PRRC2B, PRXL2B, PSEN1, PSMD2, PSMD9, PTMA, PTP4A3, PTPDC1, PTPN9, PTPRCAP, PXN, PYGM, PYROXD2, RAB11FIP5, RAB17, RAB37, RAB6A, RAP1GAP2, RAP2A, RARG, RASGRP2, RBCK1, RBM22, RBX1, RCCD1, RCE1, RCN2, RCOR1, RCOR2, RECQL5, REEP3, REXO1, RHOF, RIC3, RND1, RNF19A, RNF220, ROR2, RPL17, RPL22, RPL4, RPN2, RPP30, RPS6KA1, RPS6KB2, RRP15, RTKN, RUFY1, RUNX1T1, SAE1, SALL1, SAP30BP, SCAPER, SCYL1, SEC61B, SEL1L, SEMA4C, SERPINA5, SERPINE2, SERPINH1, SERTAD2, SETD1B, SETD3, SFXN2, SFXN5, SGCE, SH2D3A, SH3GL1, SIN3A, SIPA1L1, SIRT1, SIRT4, SIVA1, SLAIN1, SLC12A9, SLC1A5, SLC38A12, SLC4A5, SLC61A1, SLMAP, SMAD3, SMARCA4, SMC5, SMOC1, SMUG1, SMYD5, SNAPC5, SNF8, SNUPN, SNX33, SOX12, SOX21, SPEN, SPRY4, SPTLC2, SRC, SREK1, SRP14, SRPK2, SRRT, SRSF5, STAT6, STON2, STRA6, STRBP, STX10, SYCE1L, TBC1D10B, TERF1, TERF2IP, TGFB2, TGFBR1, TIMM10, TJAP1, TLE3, TMEM121B, TMEM170A, TMEM208, TMEM231, TMEM88, TMUB2, TNFRSF25, TNRC6C, TP53I11, TRAF2, TRIB3, TRIM4, TRIM41, TRIM52, TRIM71, TRIM8, TRIP10, TRIP6, TRMT1, TRPM3, TRPM4, TSC22D4, TTLL5, TUBA1A, UBE2Z, UBTF, UCP2, UNC45A, USP54, VDAC2, VGF, VPS33B, VRK1, VSIG10L, VWA8, WDR54, WLS, XTBD1, YAP1, YBX2, YIF1A, YWHAZ, ZBTB17, ZBTB18, ZBTB38, ZBTB46, ZFP62, ZIC2, ZIC5, ZNF2, ZNF385B, ZNF398, ZNF425, ZNF48, ZNF514, ZNF581, ZNF784, ZNG1F, ZRANB1, ZWILCH, ZYG11B
Column: 13059_2024_3365_MOESM3_ESM.xlsx-48hrs_GSEA-Gene_Symbol

Genes (475): A4GALT, AARS1, ABCC10, ACBD4, ACTB, ADAM22, ADAT3, ADCY6, ADH5, AHDC1, AK4, AKAP5, AKAP9, AKT3, ALG2, ALMS1, ANAPC15, ANKRD36, ANKRD36B, ANKRD39, ANKRD46, ANKRD6, ANKRD9, ANKS6, AOPEP, AP1G1, AP1S1, ARAP1, ARHGAP42, ARL3, ARMC1, ARMC7, ASB6, ASS1, ASXL1, ATAD1, ATP2B1, ATP5MC1, ATP5PD, ATP6V0D1, ATP6V1F, ATXN1L, AXIN2, BABAM1, BARHL1, BBC3, BCAR3, BCL2L2, BCL2L2-PABPN1, BCL9L, BMP7, BRAT1, BRMS1, BTAF1, BTG1, BTG2, C18orf32, C1orf216, C20orf96, C22orf23, CACNB3, CALU, CAMK2N2, CAMKK2, CAND1, CCDC136, CCDC14, CCDC177, CCDC85C, CCNG2, CCT7, CCZ1, CD2BP2, CDC16, CDC7, CDK14, CDK5RAP3, CDKN1C, CDR2L, CEBPZ, CECR2, CELSR1, CFAP300, CHAF1A, CHD1, CHD3, CKS2, CLCN2, CLDN10, CLDN12, CLUH, CMTR1, CNIH2, CNNM3, CNNM4, CNOT10, CNTFR, COA4, COBL, COG4, COL2A1, COMMD9, COPZ1, COX6C, COX8A, CRB2, CSTF2T, CTBP2, CTCF, CWC22, CXXC5, CYB5A, CYB5D1, CYBA, D2HGDH, DBX1, DCLK1, DCTN3, DCTPP1, DDX19A, DDX19B, DDX23, DEAF1, DGKH, DGUOK, DNAJC6, DNTTIP2, DRD4, DUSP6, DYM, E2F4, ECE2, EIF4E, EIF4G1, ENHO, EP300, EPHA2, EPHB4, EPN1, EPS8L2, ESPL1, ETFB, EXOC7, EXOSC6, FAHD2B, FAM131A, FAM168A, FAM174B, FAR2, FBLIM1, FBP1, FBXL18, FBXO41, FCSK, FES, FGFBP3, FGFR2, FGFR3, FHOD1, FIGNL2, FLNC, FLT4, FOXH1, FOXJ1, FSCN1, FURIN, FZD7, GALNT12, GARIN1B, GCLM, GPATCH2L, GPC6, GPR153, GREB1L, GRIP1, GRK6, GRSF1, GSC, H3-3A, HDAC1, HDDC3, HDHD2, HERC2, HES1, HES3, HEXIM2, HK1, HMGN2, HNRNPH1, HOMEZ, HPS1, HTATIP2, ICMT, ID2, IDH2, IER2, IER3IP1, IER5, IFIT5, IGDCC3, IGDCC4, IGF2BP1, IGLON5, IL17RA, INPPL1, IPO5, IQCE, IRF7, ITSN2, JAK1, KCTD1, KCTD2, KCTD6, KDELR1, KHDC1, KIF20B, KIF26A, KIF2C, KIF3B, KLF16, L3MBTL2, LAMTOR1, LDLRAD3, LFNG, LGI1, LHX5, LIM2, LIN7B, LIPG, LMAN2L, LMO1, LRFN4, LRP8, LRRC17, LRRC20, LRRC8B, LRTOMT, MAGOH, MAML1, MAN2A2, MAP1B, MARK2, MARVELD3, ME3, MEPCE, METAP1, MGAT1, MRPL48, MRPS5, MTFR1, MTHFD1, MTO1, MVD, MYLK, MYOZ3, NAA38, NAA40, NACC1, NAT9, NAV1, NCOA1, NCOA2, NDUFAF7, NFE2L1, NHERF1, NHSL3, NR2F2, NRIP3, NRP2, NRSN2, NTF3, NTMT1, NUMA1, NYAP1, OTUB1, P2RX4, PAAF1, PABPC1, PABPN1, PAM, PANK1, PANK4, PAPLN, PAPSS2, PARP16, PCCA, PCDHGC3, PCDHGC4, PDE6D, PDE7A, PDLIM1, PDPR, PEX10, PHC2, PHLPP2, PIK3R1, PKDCC, PLCD3, PLEKHB1, PLEKHG4, PLEKHG5, POLR2F, POLR2K, PPFIA3, PPP1R12C, PPP1R16A, PPP1R35, PPP1R3C, PPP1R9A, PRADC1, PRC1, PRRC2B, PRXL2B, PSEN1, PSMD2, PTEN, PTMA, PTPDC1, PXN, PYGM, PYROXD2, RAB11FIP5, RAB1B, RAB37, RAB6A, RAP1GAP2, RAP2A, RARG, RBCK1, RBM22, RBX1, RCCD1, RCE1, RCOR1, RCOR2, RECQL5, REXO1, RHOF, RIC8B, RIN1, RND1, RNF152, RNF19A, RNF220, ROR2, RPL17, RPL17-C18orf32, RPL22, RPN2, RPP25L, RPP30, RPS6KA1, RRP15, RUFY1, RUFY3, SALL1, SAP30BP, SAXO6, SCUBE2, SCYL1, SDK2, SEC61B, SECISBP2, SEL1L, SEMA3E, SEMA4C, SEPTIN11, SERPINA5, SERPINE2, SERTAD2, SESN3, SETD3, SF3B3, SFXN2, SFXN5, SH3GL1, SIPA1L1, SIRT4, SIVA1, SLAIN1, SLC12A9, SLC16A5, SLC1A5, SLC29A2, SLC38A12, SLC61A1, SLC67A1, SMAD3, SMC5, SMOC1, SMUG1, SMYD5, SNF8, SORBS1, SOX1, SOX10, SOX12, SOX13, SOX21, SPEN, SRP14, SRPK2, SRRT, SRSF5, ST3GAL2, ST8SIA2, STAMBP, STON2, STRBP, STX10, STX6, SULF1, SUPV3L1, TBC1D10B, TERF1, TET3, TGFB2, TGFBR1, TIMM10, TJAP1, TLE3, TMEM121B, TMEM208, TMEM80, TMEM88, TMEM9B, TNFRSF19, TNFRSF25, TP53I11, TRAF2, TRAM1, TRIM41, TRIM52, TRIM71, TRIM8, TRIP6, TRMT1, TRPM3, TRPM4, TSC22D4, TSPAN15, TUBA1A, UBE2Z, UCP2, UNC45A, VPS33B, VRK1, VSIG10L, VWA8, XNDC1N, XTBD1, YAP1, YIF1A, YWHAZ, ZBTB17, ZBTB18, ZBTB38, ZBTB46, ZC3H18, ZFHX4, ZFP62, ZIC2, ZIC5, ZNF2, ZNF385B, ZNF48, ZNF514, ZNF581, ZNF706, ZNF710, ZNF784, ZNG1F, ZRANB1, ZSCAN20, ZYG11B
Column: 13059_2024_3365_MOESM3_ESM.xlsx-72hrs_GSEA-Gene_Symbol

Genes (488): A4GALT, ABCA1, ABCC10, ABL1, ACAP1, ACBD4, ACTB, ADAMTS8, ADAP1, ADAT1, ADAT3, ADCY6, ADCY9, ADNP, ADSS1, AHDC1, AKAP5, AKAP7, AKT1, AKT3, ALG2, ANKRD9, AP1S1, AP2S1, APLP2, AQR, ARFRP1, ARHGAP35, ARHGAP39, ARHGAP42, ARL3, ARSB, ASB6, ASS1, ASXL1, ATP1A2, ATP5MC1, ATP5PD, ATP6V1F, ATXN7L3, AXIN2, B3GALT1, B3GNT7, B4GALT2, BABAM1, BAD, BBC3, BCL2L2, BCL2L2-PABPN1, BCL9L, BDNF, BIK, BIN1, BMP7, BRAT1, BTG2, C18orf32, C1orf216, C20orf96, CACNA2D2, CACNG7, CALU, CAMK2N2, CAMKK2, CANX, CASP3, CCDC112, CCDC136, CCDC14, CCDC24, CCNG2, CCNI, CCNJL, CCT7, CCZ1, CD2BP2, CDK14, CDK5RAP3, CDKAL1, CDKN1C, CEBPZ, CECR2, CENPV, CHAF1A, CILK1, CLCN2, CLP1, CLUH, CNOT10, COBL, COL18A1, COL2A1, COMMD9, COMTD1, COPZ1, COX19, COX8A, CRAT, CRB2, CRIPTO, CTBP2, CWC22, CXCL12, CXXC5, CYB5D1, DCLK1, DCTN4, DCTPP1, DDT, DDTL, DDX23, DNTTIP2, DOLK, DPM1, DYM, E2F2, ECE2, EDNRB, EFR3A, EIF3I, EIF4G1, EIF5A, ELAVL2, ELMO1, EML2, ENDOV, EP300, EPB41L1, EPHA2, EPHB4, ERI3, ESPL1, ETAA1, ETFA, ETFB, EXOC7, EXOSC2, FABP6, FAM131A, FAR2, FASN, FBLIM1, FBLN1, FBXL18, FBXL7, FBXO41, FBXO9, FES, FGFR2, FGFR3, FIGNL2, FIZ1, FKBP11, FKBP2, FLNB, FLNC, FLT1, FLT4, FOXH1, FOXI3, FOXJ1, FSCN1, FUBP3, FURIN, FZD7, GAL, GARIN1B, GCLM, GLDC, GPATCH2L, GPR137, GPR153, GPS2, GRK6, GSTO1, GSTO2, H3-3A, HDAC1, HDDC3, HES1, HES3, HEXIM2, HMGN2, HNRNPF, HNRNPH1, HOMEZ, HRC, HROB, HTATIP2, ICMT, ID3, IER2, IER5, IGDCC3, IGF2BP1, IGLON5, IGSF8, IL17RA, IMP3, IMP4, IQCE, ITSN2, KARS1, KCNG1, KCTD1, KCTD11, KCTD2, KDELR1, KDM4C, KHDC1, KIF26A, KIF2C, KIFC2, KLF16, KPNB1, L3MBTL2, LCK, LETM1, LFNG, LIMK2, LIN7A, LIN7B, LIPG, LRP8, LRRC14, LRRC2, LRRC8A, MAGOH, MAML1, MAN2A2, MAP3K2, MAPK8IP1, MARCKSL1, MARK2, MED19, MGAT1, MNAT1, MOCS3, MRAP2, MTHFD1, MTO1, MYB, MYLK, MYOZ3, MZT2B, NAA38, NAA40, NAB2, NACC1, NCOA1, NDUFAF7, NEURL4, NFE2L1, NHSL3, NR2F6, NRIP3, NRP2, NRSN2, NSMCE4A, NTMT1, NUP188, NYAP1, OTUB1, P2RX4, PABPN1, PACSIN2, PAM, PANK4, PAPSS2, PCCA, PCDHGC3, PDE6D, PEDS1, PEX16, PGGT1B, PHC2, PHKG2, PHYHD1, PIF1, PIK3R3, PKNOX1, PLA2G7, PLCB3, PLCD3, PLEKHB1, PLEKHG5, PLEKHM2, PLEKHO2, POLR2K, POMGNT1, PPFIA3, PPM1N, PPP1R12C, PPP1R14B, PPP1R16A, PRADC1, PRC1, PREX1, PRKD3, PRRC2B, PRXL2B, PSMD2, PSMD9, PTMA, PTP4A3, PTPN18, PTPN9, PWP1, PWWP2A, PXN, PYGM, RAB12, RAB17, RAD50, RAD54L, RANBP17, RANGAP1, RAP1GAP2, RAPGEF1, RARG, RASA3, RASGEF1A, RASGRP2, RBCK1, RBM22, RBM23, RBPMS2, RBX1, RCCD1, RCOR1, RCOR2, RECQL4, REXO1, RHOF, RIMKLB, RND1, RNF19A, RNF220, RPL17, RPL22, RPS6KA1, RPS8, RPTOR, RRP15, RTN2, RTN4RL2, RUFY1, S100PBP, SAE1, SALL1, SAR1B, SCAPER, SCYL1, SEC24A, SEC61B, SEL1L, SEMA6B, SERPINB1, SERPINB9, SERPING1, SETD1B, SF1, SFXN2, SFXN5, SH2D3A, SH3GL1, SIPA1L1, SIRT1, SIVA1, SIX4, SLAIN1, SLC12A9, SLC1A5, SLC22A23, SLC33A2, SLC43A1, SLC43A3, SLC61A1, SLC6A9, SLMAP, SMARCA4, SMC5, SMIM20, SMIM3, SMPD4, SMUG1, SMYD2, SMYD5, SNF8, SNUPN, SNX33, SOX12, SOX13, SPEN, SPINDOC, SPP1, SPRY1, SPRY4, SRC, SRPK2, SRRT, STAT6, STK32C, STON2, STX10, STX6, TBC1D10B, TBC1D20, TENM3, TERF2IP, TIMM10, TJAP1, TMEM120B, TMEM121B, TMEM143, TMEM231, TMEM234, TMEM53, TMEM88, TMUB2, TMX2, TNFRSF25, TNRC6C, TP53I11, TRAF2, TRIB3, TRIM41, TRIM52, TRIM71, TRIM8, TRIP10, TRIP6, TRMT1, TRPM3, TRPM4, TSC22D4, TSHZ3, TTC1, TTLL1, TUBA1A, TUBA1C, UBE2L6, UBE2Z, UBTF, UNC45A, USE1, USP7, VASP, VDAC2, VEGFB, VMA22, VWA8, WRAP73, XTBD1, YAP1, YARS1, YBX2, YWHAZ, ZBTB17, ZBTB18, ZBTB38, ZBTB44, ZBTB46, ZC3H18, ZDHHC5, ZFP62, ZFTRAF1, ZGPAT, ZIC2, ZIC5, ZNF239, ZNF282, ZNF318, ZNF398, ZNF425, ZNF48, ZNF485, ZNF577, ZNF579, ZNF581, ZNF613, ZNF649, ZNF784, ZNF786, ZNF827, ZNG1F, ZNRF3, ZRANB1
Column: 13059_2024_3365_MOESM3_ESM.xlsx-Collapsed_GSEA-Gene_Symbol

Paper: PMC11323586 (part 5 of 5)
